Paper: PMC3253354
Gene lists read by software from the paper's tables and supplementary files (Rummagene). Names were converted to human gene symbols, whatever the organism studied; row order is not kept.

Column: v1.xml-Table_1-Symbol
Genes (5): AURKA CDK4 CTDSP2 GLI1 YEATS4
